Gene lists read by software from the paper's tables and supplementary files (Rummagene). Names were converted to human gene symbols, whatever the organism studied; row order is not kept.

Genes (24): FBXL4, PIEZO2, MED14, RABGAP1, TONSL, ATXN2, NFU1, UFC1, SMS, CDKL5, SYNGAP1, NSF, HUWE1, ACADM, CEP152, BEND2, FOXRED1, PPP1R2, IDUA, COL5A2, SASS6, PQBP1, ROBO3, ELN
Column: 13073_2026_1830_MOESM4_ESM.xlsx-final_lr_sr_compare-candi_gene

Paper: PMC13786605
